Paper: PMC11980658
Gene lists read by software from the paper's tables and supplementary files (Rummagene). Names were converted to human gene symbols, whatever the organism studied; row order is not kept.

Column: thnov15p3961.nxml-Table_1-TAS2R
Genes (25): TAS2R1, TAS2R10, TAS2R13, TAS2R14, TAS2R16, TAS2R19, TAS2R20, TAS2R3, TAS2R30, TAS2R31, TAS2R38, TAS2R39, TAS2R4, TAS2R40, TAS2R41, TAS2R42, TAS2R43, TAS2R45, TAS2R46, TAS2R5, TAS2R50, TAS2R60, TAS2R7, TAS2R8, TAS2R9
